Paper: PMC6915843
Gene lists read by software from the paper's tables and supplementary files (Rummagene). Names were converted to human gene symbols, whatever the organism studied; row order is not kept.

Column: mmc4.xlsx-Table_S2_negatively_regulated-GeneSymbol
Caption: (p < 4.39 × 10−4, Table S2) and upregulated (p < 7.12 × 10−14, **Table S3**)  Table S3. The List of SOX21 Negatively Regulated Putative Target Genes, Related to Figure 4
Genes (460): BUB1B RPS23 ZBTB37 UBE2H FAT4 ENO2 TMEM63B CDHR5 SP8 BTBD3 ZNF503 GLUL EGF FOXB1 KRAS PPP1R17 MICAL1 WDR89 ARL4A SETBP1 CEMIP2 TTYH1 SMAD5 KLRF2 KIF1B BTG1 POFUT2 RPL23A AP5M1 IPO7 EPHB2 IRF7 SEMA5B TUBA1C MATCAP1 DHRS3 SALL1 SLC26A6 JSRP1 YJEFN3 TGFBR3 SEC31B ZFP36L1 LIX1 MEX3A TNFAIP2 FRAT1 ATN1 TUBB2A FRAT2 SOX4 RIC8B WNT2B ELP4 JAK3 MRC2 ZFAND5 PRMT8 LDLRAD2 HMGB2 PLAGL1 LRRK1 MYB NRIP3 PLXNC1 CCDC136 SLC27A3 LCK RPL18 LGI1 CYP2S1 COL7A1 HES3 POLI KLF6 THSD4 TRIM2 NKAIN4 NHLH1 ELMOD2 KHNYN CDH2 CDC42EP4 SLC6A8 FOSL2 ITGAV BRSK1 CHTF18 VIM BRWD1 MLLT10 GAK MEGF10 CRB2 MAPKAPK2 LINGO1 IRX5 PIM1 COL18A1 LHX5 RPL28 SPATA18 DACT3 THBS3 NR2F1 AXL ATG16L1 MYCL SKIDA1 EPHA7 SERINC5 ELK4 ARFGAP1 OSBPL6 PGM1 DMRTA1 MYH9 RND2 SMIM14 TNKS TNFRSF19 GPRC5B PPL NR1D2 RCOR1 GNAI1 FGFRL1 LUC7L3 FBXO7 RUNX1T1 LRRN1 GAN SNX25 PRKAB2 MUC3A INA PRR14L AXIN2 COG7 TMEM74 NXPH3 CITED2 PCCA NR5A1 TUNAR SIX6 BTG2 TRIM44 PFKM ECT2 CBFA2T2 CERS4 PILRB VAT1 SEPSECS TMEFF1 EML1 SBNO1 CXCR4 L1CAM FBXO2 PRSS8 SGCB HIF1AN NUDT14 FGFR2 PJA2 WDR72 RTN4RL1 NR2F2 FAM222B TSPAN5 TRAPPC11 ZIC2 WLS OVOL2 APOE TRIM46 PNCK SLC3A2 MTUS1 PTCH1 FAM171B AFAP1L2 YPEL1 PPP1R16B MTX3 ZBTB5 SOX1 CLDN12 DBX1 CXADR RPL27 CNN3 VGLL4 SINHCAF HSD17B14 DDR1 NAV2 PCDH18 ARHGAP19 CERCAM ANAPC11 TPCN1 ARIH1 CLDN4 C21orf91 ADARB1 ABAT TDRD7 ASGR1 FAM124A RPRD1A SND1 SCUBE2 LIN28A TRAPPC3 TPI1 WNT8B FNBP4 CCDC85C RALBP1 ITPRIP ZNF569 ZNF706 ARHGEF4 MFAP2 COMMD3-BMI1 MN1 CACHD1 SIPA1L3 TGFBR2 CXCL12 SNAPC3 ZEB2 NRXN3 EPHA4 EFNA3 DRAM2 EEF1A1 BTAF1 FEZF2 MNMIP1 CHD5 SPEN TSC22D1 SNX3 HES5 NHSL3 CDON SF3B6 MIB1 FUT8 FKBP7 PGAM1 JAG2 TBCA ANKRD50 FBXO16 SLC16A1 CKB ZNF518B SASH1 TANC1 MARCKS HES1 ELP2 ADSS2 NCK1 PDLIM7 FRRS1L CNTN2 HTR1D EPS8L2 SLC2A12 ALDH2 LPP AFF1 GFRA1 C18orf54 DGKQ SULF1 MSI1 MOXD1 PTX3 KIF13A MKRN1 RTN3 EGLN3 CCN2 GPBP1 NOXA1 TMBIM6 CDKN1B PRRC2B MORF4L2 XYLT1 RPL23 PCSK1 KAZN TET2 FEM1B SESN3 SYNGAP1 HSPG2 BUB1 ROBO3 H6PD SOX13 KIRREL1 PHYH C6orf141 LIN28B H3-3B ZIC3 USP28 NPTX2 PHF1 WAC TSHZ2 CELSR1 PAM SETD5 NNT ADAM19 EXD3 DMRT3 ACVR1 CCND2 VANGL2 TMEM245 RPL9 ZIC5 CILP2 TXNDC5 RND1 CREBZF ABTB3 ALDH1A3 DLL1 DET1 SFRP1 SPON1 ANK2 CLDN3 MYH14 FZD3 MUC1 ALPL IRX3 ARL4C CROT DNAL4 CLYBL AHCYL1 DACH1 UGP2 EMX2 ROBO2 TMEM125 CASZ1 OTX1 TPM1 CLDND1 TOX3 RSPO2 PDE5A STK32A TCF7L2 MCHR1 GSN RAB10 ATP5MC2 BOC CLIP2 DPH6 IP6K2 TP53INP1 TAB2 LGALS1 KLF4 RENBP XPNPEP1 DERA NRARP KIAA0513 GBF1 SOX10 AJUBA VSNL1 RAB11FIP2 ZFHX4 C9orf72 KDM3A ZBTB26 PAX6 RPL15 IGIP KLHL4 SH3D19 ZYX SMAD6 VKORC1 CCND1 RBPJ TNXB AGER PREX2 NTN1 AP3M2 OLFML3 NOS1AP IGDCC4 ST6GAL2 NRCAM SLC2A1 SOX11 ZBED8 JUP RFNG FGFR3 BCAR3 TEX2 IGBP1 FST PLS3 MCF2L ARHGAP31 METTL23 GPC4 TGIF1 SAT1 SH3GLB2 UBC IRF2BPL MTF2 EXOC5 LMNA TPST2 CECR2 ASPG EVA1B CDKN1C RASL12 PCDH1 CHST15 ROR1 TXNIP ENTREP1 FOXK1 DENND1B RPL29 SLC6A6 OSBPL2 DRD4 WASF3 PLCG1 CALU SLC45A3 AP1S2

Column: mmc5.xlsx-proteins-gene_name
Caption: against SOX21 in both WT and SOX21 KO NPCs. Among the protein partners identified (**Table S4**)  Table S4. The List of Potential SOX21 Interacting Proteins Identified by Mass Spectrometric Analysis, Related to Figure 6
Genes (70): RANBP6 BZW1 XRN2 NEMP1 CASTOR1 GNB4 TOM1L2 SOX21 SNRNP40 NUP98 FAF2 G3BP1 MYO5B TECR UNC45A RTF1 NCOA3 ELMOD2 KIF5B EIF3F PPP6R2 TPGS1 NUP133 DNAJC13 KIF23 SOX2 AP2M1 USO1 ARID3B MBNL2 TAF1L KPNA7 ARPC4 TAF15 PLEKHG3 CASK NCBP1 NUP58 ROBO2 OTX1 PRP4K BASP1 SMC2 VIRMA RUVBL1 NAPA MSI1 CCDC47 STT3A FZD2 GIGYF2 OSBPL8 NUP160 ARHGEF17 FEN1 TRAF7 RPL7A XRCC6 MLST8 CTNNB1 PPFIBP2 SOX15 PLEKHA5 LRRC40 TRIM6 RALA SSBP4 ESF1 TIMELESS SRGAP2

Column: mmc3.xlsx-Table_S1_positively_regulated-GeneSymbol
Caption: found that 358 and 490 PTGs were significantly downregulated (p < 4.39 × 10−4, **Table S2**)  Table S2. The List of SOX21 Positively Regulated Putative Target Genes, Related to Figure 4
Genes (349): SLC16A9 PFN2 MRPS18B TUBB TOMM5 TOMM40 NAT10 APCDD1 CROCC PSMB2 RBM19 TFDP2 TAF5L AGAP3 CEP15 RSL1D1 GSPT1 CRIM1 NDST1 GAPDH ISCA1 LAMP5 SFPQ SHISAL2B CNOT10 SART3 STK39 ARF5 UROS DRAXIN DCX TMEM151B ISCU LGR4 MCM3 SLCO5A1 AMOTL1 NFE2L3 SETD1B SERINC2 PGBD5 CDC45 MAP2K6 DPCD POLA1 DDX23 FBLN1 GTF3C4 EP400 EXO1 HMGN1 PIK3R3 USP44 AQR MBD3 FADS2 PRMT5 FKBP4 SMARCAL1 CENPN ATP5F1B FKRP RPUSD1 SEMA3A RYR3 MCAM B3GALT5 SKIL DBN1 TACC2 PRDX2 RAB11B ARNT2 NUP62 ETV6 TBC1D16 PPRC1 ZBTB16 RANBP1 GNAL MAP1B FEN1 GINS4 LMO4 RAB15 NAGPA FAM222A TUBB2B INF2 MDK CDK5 MYC GBA1 FKBP1A NFAT5 STOML2 NCKAP5L SGSM2 CCDC177 TEAD1 HADH IGF2BP1 USP54 PRR5L TROAP MYH2 SPTBN2 RRS1 CCNJ FUS MFSD2A PKDCC LZTS1 AMH PAQR7 GPRIN1 MTCH2 ACY1 KCNK10 PTPRZ1 GINS2 PUS1 CHAMP1 SRM PDIA5 LHX2 MDC1 HNRNPM PLEKHG3 PRXL2B GLI2 FEZF1 CXXC1 ERVMER34-1 SMARCAD1 HMGB1 NREP GABRB3 C3orf70 FASN AKT1S1 CUTA RPL41 SPRY1 DGCR6L TBC1D9 FAM241B PCDHGC3 PXDN FZD2 RASSF2 CDC42EP3 DOT1L XPOT SF3A2 GSE1 GREB1 WDR55 DIO3 SZT2 LAMC1 UBB GNG13 CNNM1 ID2 ZMIZ2 FZD5 ENOSF1 ELAVL2 TXNDC17 ARHGDIA XRN2 NAV1 SMARCC2 TOB1 NOLC1 ANKRD28 RAB5C TYMS PGD SEPHS1 PGAP1 PCYT1B CIC MARCKSL1 SPATA13 SLC12A9 MYCN DARS2 ACADM SLC43A2 FOXG1 GPD2 GNB3 ALYREF UPF3A SETD1A MRPL12 ERI3 CLSPN FBRSL1 PARK7 ATMIN DNMT3B PITPNC1 EMX1 GUCD1 CXXC4 ETS1 SSBP1 SFRP2 HNRNPF SPR SPG21 VRTN URM1 TMTC2 BOP1 SRSF7 PAQR8 TBC1D17 ARHGEF40 SLC39A6 HIRA GNAS FMNL3 EIF4A3 PA2G4 COX20 NAA40 SNF8 RNF5 MIS18A CCNJL SEMA6D TSR1 KMT2D THEM4 NDN FNTB SERTAD4 ARID1A ITGB5 PLCH2 ALDH1B1 CAPN6 ZW10 FZD8 FAF2 CDK2AP1 TPGS2 SRRT TP53I3 PHB2 CENPV GABBR1 ADCYAP1R1 PBX3 AIF1L NRG1 EFNB1 SH3BP1 ATP13A1 TP53RK URB2 CPE HMGN2 PREX1 RHOBTB2 YPEL4 DLG5 MACROH2A1 SIVA1 RFC2 APEX1 MEST MTHFD1 ERBB3 ABL1 TCF7L1 TAF6L DGCR8 CCNE1 TSPAN14 ZC3HAV1 FOXP4 NSUN2 PPIA PPT2 TMEM132B KARS1 ATL1 FICD MRPL24 LRP8 TMEM201 P3H3 GSC FAAH DLK1 IFRD2 AFF2 IGDCC3 TUBB3 DGKZ MIDN BUB3 RPN2 SIPA1L1 RBM8A UNC5A YWHAQ TIAM1 GTF2I ZNF362 TNC AATF SREBF1 RRP36 XRCC5 SLC25A10 HSPBP1 SRSF2 ANKS1B RNASEH2A SLC29A1 HCFC1 PXN SDC3 CHCHD6 MDH1 PNP MVK JARID2 CALN1 NT5DC2 DTD1 ST8SIA3 HSP90AB1 HESX1 KLHDC3 BCOR DGKD CDH4 MACROH2A2 TRIR TPX2 USP3 FAM13C
